Gene lists read by software from the paper's tables and supplementary files (Rummagene). Names were converted to human gene symbols, whatever the organism studied; row order is not kept.

Genes (27): APC, ATM, BARD1, BRCA1, BRCA2, CFTR, CHEK2, CTNNA1, DDX41, FANCA, FANCC, HAX1, MLH1, MSH2, MSH6, PALB2, PMS2, PTEN, RAD50, RAD51C, RAD51D, RECQL4, RET, SDHB, SPINK1, TNFRSF13B, TP53
Column: mmc1.xlsx-All_positive-Unnamed_2

Genes (44): ADA, APC, ATM, BARD1, BMPR1A, BRCA1, BRCA2, BRIP1, CDH1, CDKN1C, CFTR, CHEK2, CTNNA1, DDX41, FANCA, FANCC, FANCL, FH, HAX1, MBD4, MEN1, MLH1, MRE11, MSH2, MSH6, MUTYH, NBN, PALB2, PMS2, PTEN, RAD50, RAD51C, RAD51D, RB1, RECQL4, RET, SDHB, SDHD, SPINK1, TET2, TNFRSF13B, TP53, VHL, WRN
Column: mmc2.docx-2-Gene

Genes (32): ADA, APC, ATM, BARD1, BRCA1, BRCA2, BRIP1, CDKN1C, CFTR, CHEK2, CTNNA1, DDX41, FANCA, FANCC, HAX1, MBD4, MLH1, MSH2, MSH6, PALB2, PMS2, PTEN, RAD50, RAD51C, RAD51D, RB1, RECQL4, RET, SDHB, SPINK1, TET2, TP53
Column: mmc2.docx-4-Mutations

Genes (10): CDKN1C, CFTR, CTNNA1, DDX41, HAX1, MBD4, RECQL4, SPINK1, TET2, TNFRSF13B
Column: mmc2.docx-5-Gene

Paper: PMC11938076
